Paper: PMC12887939
Source: Rummagene, which extracts columns of genes from supplementary tables. Genes are given as human symbols even where the study used another organism, and not in the table's order.

Column: cs5c07839_si_001.pdf-53-Atom; cs5c07839_si_001.pdf-80-Atom_4
Genes (6): C6, C9, C5, C12orf57, SUPT20H, C7

Column: cs5c07839_si_001.pdf-55-Atom_4; cs5c07839_si_001.pdf-77-Atom; cs5c07839_si_001.pdf-81-Atom_3
Genes (9): C9, C7, SUPT20H, C5, C4A, C6, C2, C3, C12orf57

Column: cs5c07839_si_001.pdf-57-Atom
Genes (7): C5, C2, C6, C9, C12orf57, C4A, C3

Column: cs5c07839_si_001.pdf-57-Atom_1; cs5c07839_si_001.pdf-81-Atom
Genes (7): C3, C12orf57, C4A, C6, C7, C2, C5

Column: cs5c07839_si_001.pdf-57-Atom_2; cs5c07839_si_001.pdf-81-Atom_1
Genes (7): C9, C5, C4A, C2, C7, C6, C3

Column: cs5c07839_si_001.pdf-57-Atom_3
Genes (7): C12orf57, C7, C6, C4A, SUPT20H, C5, C9

Column: cs5c07839_si_001.pdf-79-Atom_1
Genes (9): C9, C2, RLN2, C5, SUPT20H, C7, C4A, C6, C3

Column: cs5c07839_si_001.pdf-79-Atom_2
Genes (6): C6, C9, C7, C12orf57, C4A, SUPT20H

Column: cs5c07839_si_001.pdf-81-Atom_2
Genes (7): C2, C12orf57, C6, C9, C7, C4A, C3
